Paper: PMC3101234
Source: Rummagene, which extracts columns of genes from supplementary tables. Genes are given as human symbols even where the study used another organism, and not in the table's order.

Column: pone.0020258.s003.xls-Tabelle1-Gene
Caption: using the SensiMix DNA Kit (Quantace Ltd.) and 0.2 µM of gene specific primers (**table S3**)  Oligonucleotides used in this work. (XLS)  Click here for additional data file
Genes (31): IL12A STMN1 IFNGR1 LTA4H BCL2L1 TM4SF1 FAS PMAIP1 CSF2 INHBA PLCG2 MCL1 IRAK3 BBC3 BTG1 TP53 BCL2L11 CASP3 IL7R PDGFB BCL2 IL10 PTPN2 TNF BNIP3L CASP7 GAPDH ACTB BAX IL12B BID
